Source: Rummagene, which extracts columns of genes from supplementary tables. Genes are given as human symbols even where the study used another organism, and not in the table's order.

Genes (10): ADAMTS18, ADGRV1, EVC, KNL1, LINS1, LPL, PDHX, PTPRB, RSPH4A, SREBF2
Column: 41598_2019_Article_43222.nxml--Gene
Caption: had a numerically lower number of genetic variants compared to those not benefiting (mean 770**4**)  Mutually exclusive genetic alterations occurring in ≥75% of the not benefiting (top) and benefiting (bottom) cohortsMutations in not benefiting patientsRSPH4APLC-E1EVCLINSADAMTS18GPR98Mutations in benefiting patientsGenePDHXKNL1SREBF2LPLPTPRBexon8:c.T1899G:p.D633ETP53-I3

Paper: PMC6517396
